Gene lists read by software from the paper's tables and supplementary files (Rummagene). Names were converted to human gene symbols, whatever the organism studied; row order is not kept.

Genes (72): CSTF2, PARP1, BRCA1, MRE11, NCOA2, ATF1, CHEK2, RBBP7, FANCD2, TP53BP1, AR, RAD50, RBL2, AKT1, TP53, PTEN, ESR1, NELFB, SMARCB1, NBN, MSH6, ZNF350, NPM1, DHX9, PPP1CA, RPL31, NUFIP1, JUNB, MSH3, RBL1, BRIP1, RELA, CLSPN, PALB2, MED21, USF2, ABL1, FHL2, EP300, ATR, CREBBP, JUN, SMARCA4, MED17, MED1, MED24, ATM, MSH2, FANCA, POLR2A, NMI, RBBP8, RB1, MYC, RBBP4, BACH1, CSNK2B, BRCC3, VCP, MAP3K3, BRCA2, UBE2D1, H2AX, LMO4, JUND, CDK2, AURKA, STAT1, ELK4, BARD1, BABAM2, RAD51
Column: ncomms9940-s8.xlsx-Sheet1-Supplementary_Data_7_The_frequency_of_copy-number_changes_in_BRCA1_BRCA2_and_67_binding_partners
Caption: Supplementary Data 7The frequency of copy-number changes in BRCA1, BRCA2 and 67 binding partners

Paper: PMC4686819 (part 3 of 3)
